Paper: PMC7392320
Source: Rummagene, which extracts columns of genes from supplementary tables. Genes are given as human symbols even where the study used another organism, and not in the table's order.

Column: pone.0236876.s006.doc-0-Gene
Caption: as an endogenous control to normalize each sample. The primers are listed in the **S1 Table**  Primer sequences of RT-qPCR.(DOC)  Click here for additional data file
Genes (5): ZEB2 PHRF1 ZEB1 SNAI1 GAPDH
